Paper: PMC12019854
Gene lists read by software from the paper's tables and supplementary files (Rummagene). Names were converted to human gene symbols, whatever the organism studied; row order is not kept.

Column: fvets-12-1492135.nxml-Table_2-Gene_name
Genes (10): GAPDHS, CCIN, GPI, CLU, RAB2A, HSP90AA1, ALB, ATP5F1B, TUBB4B, A2M
